Paper: PMC12249595
Source: Rummagene, which extracts columns of genes from supplementary tables. Genes are given as human symbols even where the study used another organism, and not in the table's order.

Column: ijms-26-06221.nxml-Table_4-Gene_Expression
Genes (10): IFNB1, ATF4, TNF, ACE2, IL1B, RIGI, IL6, ULBP2, IFNAR2, TMPRSS2
